Source: Rummagene, which extracts columns of genes from supplementary tables. Genes are given as human symbols even where the study used another organism, and not in the table's order.

Genes (10): TUSC1, TOMM40, APOE, APOC1, PPM1H, TMEM63B, NECTIN2, CBLN4, FLYWCH1, NME9
Column: 13195_2025_Article_1894.nxml-Table_2-Gene_s

Paper: PMC12604216
